Paper: PMC7889351
Gene lists read by software from the paper's tables and supplementary files (Rummagene). Names were converted to human gene symbols, whatever the organism studied; row order is not kept.

Column: 6664453.f1.docx-0-Up-regulated_Genes_N_77_5_60
Caption: Supplemental Figure 1: the Ingenuity Pathway Analysis (IPA) profiles general innatomic genes, which can be categorized by diseases or functions via number of genes. Supplemental Table 1: low-intensity ultrasound (LIUS) upregulated 77 out of 1376 (5.6%) innatomic genes and downregulated 39 out of 1376 (2.8%) innatomic genes (IIGs) in human lymphoma U937 cells (GSE10212). Supplemental Table 2: low-intensity ultrasound (LIUS) upregulates 21 out of 1376 (1.5%) innatomic genes and downregulates 17 out of 1376 (1.2%) innatomic genes in mouse preosteoblast cells. Supplemental Table 3: LIUS-modulated innatomic genes in bone marrow cells (part 1). Supplemental Table 4: the static or oscillatory shear stress conditions upregulated eight LIUS-upregulated innatomic genes including 2 genes (out of 77) in lymphoma cells, one (out of 21) in preosteoblasts and five (out of 108) in bone marrow cells. Supplemental Table 5: the 82 heat shock proteins in the heat shock family are classified into 4 groups including (a) heat shock 90 kDa proteins [5], (b) DNAJ (HSP40) heat shock proteins [49], (c) small heat shock proteins [11], and (d) heat shock 70 kDa proteins [17]. Supplemental Table 6: low-intensity ultrasound (LIUS) upregulated heat shock protein expressions in lymphoma cells but downregulated heat shock protein expressions in noncancer cells. Supplemental Table 7: the mild hyperthermia treatment (41°C) upregulated 15 LIUS-upregulated innatomic genes in fibroblast OUMS-36 cells including 6 genes in lymphoma cells (L), 2 genes in preosteoblast cells, and 7 genes in bone marrow cells. Supplemental Table 8: the mild hyperthermia treatment (41°C) upregulated 45 LIUS-upregulated innatomic genes in human lymphoma U937 cells including 20 genes (out of 77, 26%) in lymphoma cells (L), 6 (out of 21, 28.6%) in preosteoblasts, and 19 (out of 108, 17.6%) in bone marrow cells. Supplemental Table 9: by analyzing the microarray data from cytokine gene knock-out (KO) cells or cytokine-treated cells, we found that LIUS-upregulated innatomic genes in human lymphoma cells can be modulated by a set of cytokines. Supplemental Table 10: by analyzing the microarray data from cytokine gene KO cells or cytokine-treated cells, we found that LIUS-downregulated innatomic genes in human lymphoma cells can be modulated by a set of cytokines. Supplemental Table 11: by analyzing the microarray data from cytokine gene knock-out (KO) cells or cytokine-treated cells, we found that LIUS-upregulated innatomic genes in mouse preosteoblast cells can be modulated slightly by a set of cytokines. Supplemental Table 12: by analyzing the microarray data from cytokine gene knock-out (KO) cells or cytokine-treated cells, we found that LIUS-downregulated innatomic genes in mouse preosteoblast cells can be modulated slightly by a set of cytokines. Supplemental Table 13: by analyzing the microarray data from cytokine gene knock-out (KO) cells or cytokine-treated cells, we found that LIUS-upregulated innatomic g [...]
Genes (71): MAFB FABP7 MAFK MFGE8 ZFP36L1 CD44 IER3 ITGB3 MERTK S100A10 SCARB1 HMOX1 LAMC3 CCL20 ICAM1 ELL2 CAPN2 IL33R NDEL1 GPX3 APOB IL7R CCL2 SDC4 JUN PIM1 MMP14 SLAMF7 KLF6 PHLDA1 IL10 LHX1 FYN ADM TRAF1 CDK12 ARK2N F3 FTH1 SERPINF1 NOS2 FOSL2 CSF1 GDF15 ADCY2 GSTM5 PKN2 PTX3 SLC2A1 NR4A3 DUSP4 RGS1 SERPINE1 EZR CD40 NR4A1 SGK1 SQSTM1 CXCL10 EDNRB DSG1 PCDH7 MDM2 NAB2 C3 IL2RB CCR1 RGS2 BMP2 MAFF MBD2

Column: 6664453.f1.docx-0-Down-regulated_Genes_N_39_2_83
Genes (36): ABTB2 RAB33A TLR1 ARHGDIA CLEC4E PTPN11 ZFP36L2 EZH1 AFF1 SST SCN11A NFE2 EIF2B1 LRP2BP MTSS1 ITGB1 CCNG2 CSF3 HBEGF ID1 PON1 BBX CD47 SRC TLR7 MAPK8IP1 BHMT CCL19 GJA1 APBB2 SFTPC CHAC1 DUSP2 LPAR1 PML RGS3

Column: 6664453.f1.docx-1-up-regulated_genes_N_21_1_53
Genes (20): CH25H SERPINE1 CDK5R1 DBP MMP13 ADAMTS1 RGS2 NR4A1 LMCD1 IGFBP4 VEGFC SRF THBS1 APOD RGS3 TFPI MYC MMP9 EGR3 PLAGL1

Column: 6664453.f1.docx-1-down-regulated_genes_N_17_1_24
Genes (15): BLNK IL1RN ID3 LRP1 ID1 CDH1 LTBP2 KLF10 EDN1 HMMR CHST1 HOMER2 ID2 KRT14 FABP4

Column: 6664453.f1.docx-2-upregulated_gene_N_108
Genes (74): CTNNB1 PHLDA1 GJA1 IER5 ZBTB10 ID2 PCDHB7 PLOD2 GLB1 SLC4A7 TBPL1 GADD45B LRP4 PLA2G5 FKBP1B CSF1 ABCA1 THBS4 SCARF2 INSIG2 PDGFRL DLX3 MDM2 MMP13 RGS3 PFKFB3 BCAR1 NFKBIA ACSL1 COQ10B PER1 SPAG9 CD3E SSR1 BCL6 HDAC5 SKIL PARVA DDR2 PLK2 RAPH1 PTPN4 CHD8 GORAB MAP3K14 PCDH7 GPX3 ISG20 BLNK POLR3D ELL2 COPZ2 HOMER2 PPFIBP1 UBA1 GAS2 SOS1 FYN EHD1 TJP1 CCNG2 ENC1 THBS1 GSPT1 SDC2 GMCL1 BHMT POLR3F DYRK2 SLC38A2 METRNL CHAC1 TIMP1 LMAN1

Column: 6664453.f1.docx-2-downregulated_gene_N_182
Genes (71): GBP4 RSAD2 TLR4 CDH1 ELOVL3 DBNDD1 SFTPC MAFB CRYM PLAU CH25H CD163 RRM2 CDKL1 WAS IL33R SYK AMPD3 ARHGAP25 EBI3 C3AR1 FOS CDH5 MSC SAT1 CCL22 IL10 TNFSF13 CCR1 CCL2 EGR1 FCER1G RCSD1 MAP3K2 NHLRC1 MAPK9 CNR2 DUSP4 TLR2 TIRAP NLRP3 MYT1 NPR3 WFDC2 GCA ICAM2 NEURL3 RO60 TLR7 CD83 LMO2 FCGR1A CCDC39 VCAM1 HHEX LAMC3 CKLF ADCY3 NEIL3 ALCAM ARC CENPA SLAMF7 PIM1 IL7R HMOX1 TMEM176B IRF4 TGIF1 IL10RA ITGB2

Column: 6664453.f1.docx-3-upregulated_gene_N_108
Genes (31): STRN3 SMAD4 NEDD9 BMP2 RASSF1 IRS1 PDPK1 MFGE8 ID3 TXNRD1 RNF19A PHF19 EXOC3L4 NFAT5 HERPUD1 IRGQ CKB MXD1 ARHGEF1 MMP14 ITPR1 PTK2 FUBP1 PCF11 TRPS1 OSTC PPP1R10 CCK ICAM1 PLCG1 ILK

Column: 6664453.f1.docx-3-downregulated_gene_N_182
Genes (70): ADAM9 C3 DUSP6 PPCDC CCL11 IFI30 CD68 MDP1 TMEM140 TLR6 APOB POGLUT3 PTPRJ SLC30A1 C5AR1 PTPN6 CASP4 CCL20 IL1B LYL1 CDK1 CFD RFFL CD14 NME4 NOS2 APOBR CHST1 IL18 CAMP CSF1R IRF5 PLSCR1 EDNRB HGF APOE CDC42EP2 AXL UCP2 TCF19 CCND1 APOBEC1 JUN VAT1 ATF3 EPRS1 LTB UCHL3 MAF IGFBP4 PELI2 SET ITGA6 GBP2 NMI MSR1 CD47 EIF2AK2 SPRY2 DOK3 CDK6 HCK RGS1 PSMB9 CREG1 SH3BP5 PPP1R3C INHBA THBD SLC16A6

Column: 6664453.f1.docx-4-downregulated_gene_N_182
Genes (33): ZMYND8 DCBLD2 AKAP10 LYN SAMSN1 MOSPD2 DOCK8 ITPKB EPS15 PTK2B RNF166 DRAM2 NR1H3 IFITM2 PLK3 TRADD RNF213 IFNGR1 MAD2L1 WARS1 VPS29 CASP1 BID LIPA BCL10 MTSS1 SCAP DUT SEC14L1 MAP2K7 MAP3K3 CD48 ITGAM

Column: 6664453.f1.docx-5-Static_or_oscillatory_shear_stress_conditions
Genes (14): VEGFC ENC1 DDR2 RGS2 CCR1 RGS3 FTH1 HERPUD1 CH25H SLC4A7 METRNL DUSP4 PDGFRL BCAR1

Column: 6664453.f1.docx-5-Static_or_oscillatory_shear_stress_conditions_5
Genes (22): PELI2 CDK1 IFNGR1 ITGB2 CCR1 ITPKB RGS3 CH25H RRM2 TCF19 SLC30A1 GBP2 SAT1 ADAM9 CD83 HMMR NEIL3 EDN1 MTSS1 POGLUT3 MAD2L1 DUSP4

Column: 6664453.f1.docx-6-Gene_symbol
Genes (79): DNAJC7 DNAJC5 HSPA1B HSPB3 DNAJC9 HSPA5 DNAJC16 DNAJC25 DNAJB1 DNAJB14 DNAJB7 DNAJB5 DNAJC2 DNAJB13 DNAJB2 DNAJC17 DNAJA1 DNAJC28 HSPA4L HSPA4 HSPA1A HSP90B1 DNAJC3 HSPA1L HSPA12B DNAJC30 SEC63 HSPA12A DNAJC1 HSPA8 HSP90AA1 DNAJC15 DNAJC27 HSPB8 HSPB7 DNAJC21 HSPA14 HSPA2 HSPA9 DNAJB12 DNAJC12 DNAJB11 TRAP1 DNAJC14 HSPB2 HSPA13 HSPB9 DNAJB8 ODF1 DNAJA3 DNAJC5B DNAJC18 SACS HYOU1 DNAJC13 HSP90AB1 HSPA6 DNAJC24 HSPH1 DNAJA4 DNAJC10 DNAJC19 DNAJC11 DNAJC6 DNAJB4 DNAJC5G HSCB GAK DNAJC8 DNAJA2 HSPB6 DNAJC4 DNAJB6 CRYAB DNAJC22 CRYAA HSPB1 DNAJB9 IFT25

Column: 6664453.f1.docx-7-Symbol
Genes (14): HSPA1B HSPB7 DNAJC5G DNAJB13 GAK DNAJC7 IFT25 HSPA4L HSPB3 HSPA6 CRYAB DNAJB12 SACS HSPH1

Column: 6664453.f1.docx-8-Mild_hyperthermia_41_C_in_Fibroblast_OUMS-36_cells
Genes (17): ZBTB10 HMOX1 MERTK CH25H DLX3 ZFP36L1 APOB CHAC1 IRGQ BLNK EZR NR4A3 PCDHB7 CD40 LAMC3 RGS1 DUSP4

Column: 6664453.f1.docx-8-Mild_hyperthermia_41_C_in_Fibroblast_OUMS-36_cells_5
Genes (29): FABP4 SYK DUSP4 NLRP3 LMO2 CHAC1 SRC CD47 CH25H WAS ARHGAP25 TLR4 LAMC3 BLNK SST RSAD2 PTPN11 APOBEC1 ELOVL3 FCGR1A IL1RN MYT1 HMOX1 CD14 RGS1 CD48 AFF1 APOB PELI2

Column: 6664453.f1.docx-9-Mild_hyperthermia_41_C_in_human_lymphoma_U937_cells
Genes (57): ADCY2 TFPI ZFP36L1 PLOD2 CD44 SLC38A2 CHAC1 IER5 HMOX1 NAB2 BMP2 SLC2A1 IL2RB SGK1 EZR CCNG2 GDF15 SDC2 SLC4A7 PARVA IL10 NEDD9 NOS2 RGS1 PDGFRL IRGQ CDK12 TBPL1 CCL2 C3 PLK2 F3 ARK2N GSPT1 IER3 FOSL2 LMCD1 ELL2 SMAD4 ITGB3 GJA1 COQ10B GADD45B ZBTB10 MDM2 MXD1 SERPINE1 DBP HOMER2 KLF6 FUBP1 IL33R DYRK2 RGS2 PHLDA1 ENC1 IL7R

Column: 6664453.f1.docx-9-Mild_hyperthermia_41_C_in_human_lymphoma_U937_cells_5
Genes (40): EGR1 ZMYND8 GCA RO60 APBB2 CD163 IL1B ABTB2 CCNG2 MAP2K7 IFNGR1 CHAC1 INHBA NOS2 ITGB1 HMOX1 DUSP6 RGS1 SLC30A1 MSR1 SRC IL33R GJA1 CCL2 IL7R C3 TLR7 DUSP2 SAT1 CASP1 IL1RN SFTPC PELI2 NFE2 IRF4 EPS15 IL10 EZH1 HGF HOMER2

Column: 6664453.f1.docx-10-Unnamed_6
Genes (29): ZFP36L1 SCARB1 FYN MAFB JUN SP100 FOSL2 GSTM5 MBD2 GDF15 MERTK PHLDA1 FABP7 DUSP4 ELL2 MDM2 CSF1 RGS2 APOB ADM SQSTM1 CCL20 CD44 CCR1 FTH1 NR4A3 MMP14 MFGE8 RGS1

Column: 6664453.f1.docx-10-Unnamed_8
Genes (40): GDF15 EZR NAB2 ITGB3 ADM BMP2 KLF6 MAFB MAFK C3 CD44 CAPN2 ARK2N EDNRB F3 FOSL2 MBD2 ELL2 JUN IER3 PTX3 LHX1 SCARB1 SERPINE1 MMP14 IL7R IL2RB CDK12 SGK1 CCL2 PCDH7 SLC2A1 NR4A1 SDC4 NDEL1 CXCL10 ZFP36L1 S100A10 MERTK HMOX1

Column: 6664453.f1.docx-11-Unnamed_6
Genes (24): ITGB1 EZH1 MTSS1 BBX ZFP36L2 CLEC4E RGS3 EIF2B1 CD47 SST PML AFF1 CCL19 ABTB2 CCNG2 ID1 LPAR1 PON1 SCN11A RAB33A TLR1 GJA1 ARHGDIA CSF3

Column: 6664453.f1.docx-11-Unnamed_8
Genes (22): CCNG2 GJA1 APBB2 PML MTSS1 RGS3 RAB33A ARHGDIA BHMT ITGB1 HBEGF ABTB2 ID1 SRC DUSP2 MAPK8IP1 PTPN11 TLR1 CHAC1 SST ZFP36L2 SCN11A

Column: 6664453.f1.docx-12-Unnamed_6
Genes (10): CH25H LMCD1 CDK5R1 TFPI MMP9 RGS3 RGS2 IGFBP4 MYC DBP

Column: 6664453.f1.docx-12-Unnamed_8
Genes (13): RGS3 EGR3 MMP9 CDK5R1 IGFBP4 LMCD1 ADAMTS1 SRF VEGFC SERPINE1 THBS1 NR4A1 DBP

Column: 6664453.f1.docx-13-Array_P_down_6
Genes (7): BLNK ID2 ID1 KRT14 HMMR KLF10 FABP4

Column: 6664453.f1.docx-13-Array_P_down_8
Genes (10): HMMR HOMER2 LRP1 LTBP2 ID1 ID3 EDN1 CHST1 KLF10 ID2

Column: 6664453.f1.docx-14-Unnamed_6
Genes (41): RGS3 TBPL1 RASSF1 COQ10B GLB1 GJA1 CSF1 ACSL1 RNF19A TRPS1 NEDD9 SSR1 TXNRD1 INSIG2 SLC4A7 UBA1 ID2 MMP14 PFKFB3 BLNK MXD1 PLA2G5 ELL2 MFGE8 BCAR1 SCARF2 SPAG9 NFAT5 COPZ2 MAP3K14 IER5 SKIL EHD1 GAS2 CCNG2 POLR3F PPFIBP1 SLC38A2 CTNNB1 CKB FYN

Column: 6664453.f1.docx-14-Unnamed_8
Genes (32): BHMT SOS1 HOMER2 CD3E ITPR1 GAS2 TIMP1 CHAC1 LMAN1 RGS3 EXOC3L4 INSIG2 METRNL COQ10B PER1 PARVA PCF11 ARHGEF1 EHD1 PLOD2 CCNG2 DYRK2 IER5 ZBTB10 GADD45B MMP14 CCK BCAR1 ILK FUBP1 UBA1 PPP1R10

Column: 6664453.f1.docx-15-Up-regulated_gene
Genes (17): BCL6 PHLDA1 NFAT5 PHF19 TXNRD1 DDR2 TRPS1 RNF19A CSF1 FKBP1B GMCL1 PLK2 MDM2 ID2 DLX3 FYN MFGE8

Column: 6664453.f1.docx-15-Down-regulated_gene
Genes (44): GJA1 CTNNB1 IRGQ LRP4 PCF11 EHD1 RNF19A PLOD2 HERPUD1 IRS1 ID3 PPFIBP1 ARHGEF1 ITPR1 TJP1 NFAT5 THBS1 MMP14 PFKFB3 GADD45B ABCA1 SKIL SLC4A7 RGS3 PTK2 GSPT1 ACSL1 ELL2 BMP2 DDR2 FUBP1 SOS1 SMAD4 ENC1 NEDD9 DYRK2 METRNL PARVA PCDH7 SDC2 MXD1 ZBTB10 PPP1R10 COQ10B

Column: 6664453.f1.docx-16-LIUS-downregulated_innate_immunome_genes_in_bone_marrow_cells_6
Genes (52): EPRS1 NMI AXL GCA ITGA6 RRM2 TGIF1 MSC RGS1 CREG1 MAPK9 EPS15 TCF19 RFFL MDP1 ARC DCBLD2 MYT1 WARS1 CCDC39 MTSS1 VPS29 CD47 RNF213 UCHL3 RO60 NME4 DRAM2 GBP2 NLRP3 RSAD2 WFDC2 TIRAP PSMB9 BID TLR6 EIF2AK2 CDC42EP2 CD83 SYK CCR1 SEC14L1 MAP3K3 DBNDD1 IL1B NR1H3 CCND1 DUSP4 ITGAM SLC30A1 IFITM2 DUT

Column: 6664453.f1.docx-16-LIUS-downregulated_innate_immunome_genes_in_bone_marrow_cells_8
Genes (43): ITPKB EDNRB AMPD3 WAS SLC30A1 LYN MOSPD2 PTK2B MAP2K7 DRAM2 IL18 ADCY3 ATF3 NR1H3 APOBEC1 PLSCR1 CASP4 TGIF1 TRADD CFD TLR6 IL10RA UCP2 SAT1 MTSS1 GBP2 TLR2 ITGAM TIRAP SAMSN1 EGR1 EPRS1 SH3BP5 PTPN6 CDH5 C3 EIF2AK2 ELOVL3 CHST1 DBNDD1 IFITM2 CDK6 PSMB9

Column: 6664453.f1.docx-17-MAF
Genes (52): EIF2AK2 VAT1 NR1H3 CH25H CCL20 IGFBP4 ARHGAP25 DCBLD2 LIPA SCAP WFDC2 DUT GCA CASP1 CDH5 AKAP10 IRF4 TGIF1 THBD UCP2 CD47 ALCAM DUSP6 EPRS1 ITGA6 PELI2 CDK1 RSAD2 TMEM140 AXL MAFB DUSP4 NEIL3 CD163 HHEX MTSS1 NME4 EGR1 PLSCR1 NLRP3 MAP2K7 JUN NPR3 CD14 TIRAP RNF166 RNF213 RCSD1 PPP1R3C APOB MAD2L1 LMO2

Column: 6664453.f1.docx-17-RSAD2
Genes (36): MAFB PLAU CCND1 PTK2B PPP1R3C SET ALCAM CDK6 DRAM2 IRF4 RO60 PTPRJ FCER1G TGIF1 SLC30A1 MAP3K2 CSF1R MSC MAP2K7 HMOX1 SEC14L1 JUN SPRY2 RSAD2 CCL2 TLR2 MAF IL7R IGFBP4 WAS PELI2 PLK3 ZMYND8 INHBA BCL10 CHST1

Column: 6664453.f1.docx-19-VTCN1_overexpression_dataset_GSE40225
Genes (22): SSR1 CSF1 S100A10 MBD2 GADD45B GMCL1 IL2RB DUSP4 IL10 MERTK CAPN2 TRPS1 ADCY2 ID2 ISG20 FTH1 SCARF2 ILK CD44 ELL2 PPP1R10 IGFBP4

Column: 6664453.f1.docx-19-Unnamed_5
Genes (35): EPS15 MAD2L1 HMMR RAB33A IGFBP4 ID2 CD48 CDK1 IFI30 LIPA VPS29 TLR1 DUT CD68 CASP1 RFFL DRAM2 PLSCR1 ITGB1 DUSP4 IFITM2 RCSD1 UCP2 TLR4 ARHGDIA IL10RA IL1B FCER1G PTPRJ RRM2 EIF2AK2 CASP4 CENPA PSMB9 IL10

Column: 6664453.f1.docx-20-BTNL2_overexpression_dataset_GSE43285
Genes (49): IL10 MYC RGS2 ELL2 HMOX1 SERPINE1 NR4A1 IER3 SGK1 TRAF1 NR4A3 CSF1 FOSL2 C3 MFGE8 LMCD1 CCR1 MMP13 SCARB1 RGS3 CDK5R1 KLF6 IGFBP4 DBP SERPINF1 CCL20 GSTM5 MMP14 CD40 IL33R JUN SDC4 SLC2A1 ITGB3 ADCY2 GPX3 MMP9 PLAGL1 PIM1 S100A10 FYN CXCL10 PHLDA1 TFPI MBD2 DUSP4 F3 FABP7 SRF

Column: 6664453.f1.docx-20-Unnamed_5
Genes (24): CCNG2 GJA1 ID3 DUSP2 CDH1 LRP1 RAB33A IL1RN TLR1 ZFP36L2 ITGB1 ABTB2 TLR7 PML BLNK CHAC1 AFF1 HBEGF SRC ID2 RGS3 MTSS1 APBB2 CD47

Column: 6664453.f1.docx-21-GSE70662
Genes (34): ID2 MMP13 SLC4A7 GPX3 PHLDA1 UBA1 GLB1 INSIG2 OSTC CHAC1 TBPL1 PPFIBP1 TRPS1 NFAT5 MFGE8 FKBP1B RASSF1 POLR3D BCAR1 RAPH1 ZBTB10 COPZ2 PTPN4 MMP14 RNF19A LMAN1 ELL2 PLK2 HDAC5 TIMP1 EHD1 GMCL1 GJA1 GAS2

Column: 6664453.f1.docx-21-Unnamed_5
Genes (40): EGR1 INHBA ATF3 PIM1 AMPD3 NME4 C3 CASP4 SAT1 VPS29 PPCDC CD68 IL10 EPRS1 CCR1 DRAM2 PLK3 DUSP4 MOSPD2 CCND1 NPR3 VAT1 HHEX HMOX1 SAMSN1 GBP4 MDP1 MSC SPRY2 IFITM2 IL18 EBI3 RO60 MAF MTSS1 IRF4 DUSP6 TIRAP CD83 LYL1

Column: 6664453.f1.docx-22-GSE70662
Genes (24): PLOD2 CCNG2 BLNK DYRK2 PER1 FYN MXD1 BCL6 TXNRD1 ID3 ARHGEF1 CTNNB1 DLX3 GADD45B COQ10B RGS3 ACSL1 SLC38A2 NEDD9 CSF1 ISG20 METRNL SMAD4 SKIL

Column: 6664453.f1.docx-22-Unnamed_5
Genes (50): DOCK8 TCF19 RCSD1 LTB TGIF1 NEIL3 IGFBP4 CREG1 LIPA AKAP10 TRADD ITPKB ARHGAP25 SH3BP5 TLR7 ARC TLR2 ZMYND8 TMEM176B EIF2AK2 TMEM140 ALCAM ICAM2 MAPK9 CDH1 PTPRJ IL33R LYN MAP3K2 PSMB9 ITGA6 SLC30A1 CKLF GBP2 APOBR RNF213 CD47 BCL10 CNR2 IFI30 RSAD2 UCHL3 NMI CCL20 PTK2B FCER1G TLR6 IL10RA JUN IFNGR1

Column: 6664453.f1.docx-23-Up_regulate_genes_in_Bone_marrow_cells
Genes (43): LMAN1 PTPN4 HERPUD1 FYN METRNL GPX3 MMP13 PFKFB3 RASSF1 BMP2 GMCL1 TRPS1 ARHGEF1 STRN3 GAS2 BLNK NFKBIA ABCA1 MXD1 CCK PLK2 FUBP1 PARVA EXOC3L4 ELL2 POLR3D SSR1 CCNG2 TBPL1 PPP1R10 SLC4A7 PPFIBP1 RNF19A COQ10B POLR3F RAPH1 PDGFRL SOS1 MAP3K14 COPZ2 ACSL1 PLCG1 IRGQ

Column: 6664453.f1.docx-23-Up_regulate_genes_in_Bone_marrow_cells_6
Genes (29): DLX3 DYRK2 PLCG1 GADD45B NFAT5 BCAR1 HOMER2 PTK2 IER5 GJA1 MFGE8 SDC2 CHAC1 IRS1 CCK TJP1 TXNRD1 CHD8 ARHGEF1 COQ10B ILK GSPT1 THBS4 PDPK1 CD3E ICAM1 ENC1 CKB TIMP1

Column: 6664453.f1.docx-24-Down_regulated_genes_in_LIUS-treated_bone_marrow_cells
Genes (56): NEIL3 C5AR1 MSR1 APOE PTPN6 NOS2 NR1H3 ATF3 IL10RA ARHGAP25 UCP2 C3AR1 HGF FCER1G CCL22 ITGAM CD48 SH3BP5 CASP1 SAMSN1 SLC16A6 IL1B WAS SFTPC LMO2 RNF213 APOBR EGR1 APOBEC1 CKLF CASP4 SYK TLR2 CCL11 MAF RGS1 EBI3 NPR3 CD83 MAFB TLR7 FOS ALCAM LYL1 CCL2 GBP2 SLAMF7 DOCK8 RSAD2 CD68 CD47 PSMB9 PTPRJ MAP2K7 CD14 IL10

Column: 6664453.f1.docx-24-Down_regulated_genes_in_LIUS-treated_bone_marrow_cells_6
Genes (46): CDK6 RCSD1 FCER1G CREG1 TGIF1 CENPA CD48 BID APOBEC1 CCDC39 TLR6 GCA THBD CCR1 IRF5 CCL20 MTSS1 VAT1 IL33R ITGA6 IFNGR1 HMOX1 LYL1 INHBA CASP4 EPS15 WFDC2 PTPN6 RRM2 NEIL3 WARS1 DCBLD2 TCF19 SCAP SLC30A1 LYN CKLF LIPA BCL10 CDH1 SEC14L1 IFI30 CDK1 SYK DUSP4 ITGAM

Column: 6664453.f1.docx-24-Down_regulated_genes_in_LIUS-treated_bone_marrow_cells_12
Genes (20): CCR1 NEIL3 PTPN6 CKLF CDH1 ITGAM CD48 CDK6 SLC30A1 TLR6 FCER1G TCF19 EPS15 CREG1 LYL1 APOBEC1 MTSS1 RCSD1 SYK CENPA

Column: 6664453.f1.docx-25-ROS_promoter_genes
Genes (54): PIM1 TLR4 SFTPC AMPD3 IL10 VCAM1 CREG1 EIF2AK2 CD163 CSF1R NMI PTK2B ELOVL3 ZMYND8 FOS CCR1 ADCY3 TRADD C3AR1 MOSPD2 HCK LAMC3 NEIL3 SPRY2 CENPA TCF19 IFITM2 RCSD1 CH25H SLC30A1 IL7R C3 IRF4 ICAM2 PPP1R3C SET IGFBP4 MTSS1 ARC MAP3K3 CAMP EPS15 NEURL3 IL10RA TLR6 CDH1 CDK6 TNFSF13 PELI2 NHLRC1 AKAP10 NPR3 ITPKB RFFL

Column: 6664453.f1.docx-26-Up-regulated_in_lymphoma
Genes (29): FTH1 CCR1 MERTK LAMC3 CCL2 CD40 MAFK RGS1 IL7R RGS2 ELL2 GPX3 PTX3 ADM PIM1 KLF6 BMP2 C3 MAFB FYN CXCL10 NOS2 MAFF IL10 SLAMF7 TRAF1 ADCY2 FABP7 ZFP36L1

Column: 6664453.f1.docx-26-Up-regulated_in_lymphoma_6
Genes (20): CCL20 F3 SGK1 CD44 CCR1 EZR IER3 ICAM1 IL33R CD40 HMOX1 SCARB1 DUSP4 NR4A3 MAFF CAPN2 SERPINF1 MFGE8 KLF6 GSTM5

Column: 6664453.f1.docx-27-Downregulated_gene_in_Lymphoma
Genes (17): LPAR1 DUSP2 PTPN11 PML AFF1 TLR7 CD47 CCNG2 BBX LRP2BP SFTPC TLR1 MAPK8IP1 MTSS1 ARHGDIA ZFP36L2 EZH1

Column: 6664453.f1.docx-27-Downregulated_gene_in_Lymphoma_6
Genes (7): CHAC1 MTSS1 CSF3 GJA1 ITGB1 ABTB2 HBEGF

Column: 6664453.f1.docx-28-Upregulate_in_Pre-osteoblast
Genes (9): CDK5R1 CH25H MMP9 DBP MMP13 IGFBP4 TFPI RGS2 ADAMTS1

Column: 6664453.f1.docx-28-Upregulate_in_Pre-osteoblast_6
Genes (5): SRF MYC TFPI EGR3 ADAMTS1

Column: 6664453.f1.docx-29-downregulated_in_Pre-osteoblast
Genes (5): BLNK CDH1 IL1RN HMMR FABP4

Column: 6664453.f1.docx-29-downregulated_in_Pre-osteoblast_6
Genes (5): CDH1 KRT14 HOMER2 HMMR EDN1
